Gene lists read by software from the paper's tables and supplementary files (Rummagene). Names were converted to human gene symbols, whatever the organism studied; row order is not kept.

Genes (178): ACER1 ACSL6 ACTC1 ACTG2 ACTL8 ADCY5 ADGRA1 AGTR1 AGXT AIRE APOD ASB5 BHMT2 BTN1A1 C1QL4 C2CD4C CALHM3 CAND2 CAPN14 CASQ2 CCDC200 CCL3 CCL3L1 CD177 CELA3A CELA3B CEND1 CFAP57 CHRM2 CHRM5 CKB CLCNKA CLCNKB CNFN CNN1 CNTFR COL11A2 COMP CRCT1 CT45A1 CT45A3 CT45A5 CTNNA3 CXCL5 CXCL8 CYP1A1 CYP1B1 CYSRT1 DDTL DEFB4A DPYSL5 DSC3 DUSP10 ECRG4 ECT2L EMILIN3 EREG FAM237B FAT2 FDCSP FGF10 FGFR2 FGL1 FIBCD1 FOLH1 FOXD4L4 FOXI1 FOXN1 GABRE GHRH GHRL GNL3L GPR26 GPR78 GPR84 GRHL3 GRIA2 GRM6 HAND2 HCAR2 HCAR3 HSPB2 HSPB7 IL17RD IL1A IL1B IL1RN IL23A IL6 INA IRX4 JPH3 KCNG1 KCNK4 KNG1 KRT15 LEPR LMO1 MAGEB2 MAL MET MFSD11 MGARP MGP MMP12 MMP17 MMP8 MYH11 NAA11 NCCRP1 NLRP2B NPY NTSR1 ODAPH OR6S1 OSM OXT P2RX6 PADI1 PAX9 PCSK2 PF4 PGLYRP4 PGM5 PKD1L3 PLA2G1B PLCH2 PLN PNCK POPDC2 POU2F3 PPBP PRELP PRSS27 PSD RBPMS2 REG3A RIPPLY2 RNASE7 RP1 RSPH6A S100A12 S100A7 S100A8 SACK1A SAGE1 SCGB1A1 SEMG1 SLAMF9 SLC14A2 SLC39A2 SLC6A3 SLURP2 SMOC2 SMYD1 SPATA31D3 SPEG SPRR2F SUCNR1 SYCP2L SYNM SYNPO2 SYNPO2L SYPL2 TACR2 TAFA4 THBS4 TMEM132C TMEM35A TNS4 TP53AIP1 TP63 TTC9B VIP VSIG10L VSNL1 VSTM2L ZNF750
Column: DataSheet3.xlsx-Sheet1-Supplementary_Table_1_List_of_TMB-associated_DEGs

Genes (178): ACER1 ACSL6 ACTC1 ACTG2 ACTL8 ADCY5 ADGRA1 AGTR1 AGXT AIRE APOD ASB5 BHMT2 BTN1A1 C1QL4 C2CD4C CALHM3 CAND2 CAPN14 CASQ2 CCDC200 CCL3 CCL3L3 CD177 CELA3A CELA3B CEND1 CFAP57 CHRM2 CHRM5 CKB CLCNKA CLCNKB CNFN CNN1 CNTFR COL11A2 COMP CRCT1 CT45A1 CT45A3 CT45A5 CTNNA3 CXCL5 CXCL8 CYP1A1 CYP1B1 CYSRT1 DDTL DEFB4A DPYSL5 DSC3 DUSP10 ECRG4 ECT2L EMILIN3 EREG FAM237B FAT2 FDCSP FGF10 FGFR2 FGL1 FIBCD1 FOLH1 FOXD4L4 FOXI1 FOXN1 GABRE GHRH GHRL GNL3L GPR26 GPR78 GPR84 GRHL3 GRIA2 GRM6 HAND2 HCAR2 HCAR3 HSPB2 HSPB7 IL17RD IL1A IL1B IL1RN IL23A IL6 INA IRX4 JPH3 KCNG1 KCNK4 KNG1 KRT15 LEPR LMO1 MAGEB2 MAL MET MFSD11 MGARP MGP MMP12 MMP17 MMP8 MYH11 NAA11 NCCRP1 NLRP2B NPY NTSR1 ODAPH OR6S1 OSM OXT P2RX6 PADI1 PAX9 PCSK2 PF4 PGLYRP4 PGM5 PKD1L3 PLA2G1B PLCH2 PLN PNCK POPDC2 POU2F3 PPBP PRELP PRSS27 PSD RBPMS2 REG3A RIPPLY2 RNASE7 RP1 RSPH6A S100A12 S100A7 S100A8 SACK1A SAGE1 SCGB1A1 SEMG1 SLAMF9 SLC14A2 SLC39A2 SLC6A3 SLURP2 SMOC2 SMYD1 SPATA31D3 SPEG SPRR2F SUCNR1 SYCP2L SYNM SYNPO2 SYNPO2L SYPL2 TACR2 TAFA4 THBS4 TMEM132C TMEM35A TNS4 TP53AIP1 TP63 TTC9B VIP VSIG10L VSNL1 VSTM2L ZNF750
Column: DataSheet3.xlsx-Sheet1-Unnamed_1

Paper: PMC12813098
